Source: Rummagene, which extracts columns of genes from supplementary tables. Genes are given as human symbols even where the study used another organism, and not in the table's order.

Genes (19): PIK3CA HRAS KRAS NRAS EGFR MET NOTCH1 ERBB2 PIK3CB FGFR2 MITF RET CTNNB1 FGFR1 NOTCH2 MDM2 PIK3R1 MYC NOTCH3
Column: tcr-13-11-6235-supplementary.pdf-0-CCND3

Paper: PMC11651787
